Source: Rummagene, which extracts columns of genes from supplementary tables. Genes are given as human symbols even where the study used another organism, and not in the table's order.

Genes (7): CXCR4, NT5E, ZBTB7A, CLDN9, STC1, EFNA3, NUP50
Column: fonc-10-01778.nxml--Gene_symbol
Caption: Seven genes (STC1, CLDN9, EFNA3, ZBTB7A, NT5E, NUP50, CXCR4) were identified, as shown in **Table 2**  Identification of the specific seven-GRG signature involved in the establishment of the final prognostic model by multivariate analysisSTC1CLDN9EFNA3ZBTB7ANT5ENUP50CXCR4

Paper: PMC7531434
